Paper: PMC7874222
Source: Rummagene, which extracts columns of genes from supplementary tables. Genes are given as human symbols even where the study used another organism, and not in the table's order.

Column: Data_Sheet_2.XLSX-899_DEGs-Gene_ID
Caption: 899 transcripts were differentially expressed (>1.5-fold) with the significance of FDR p < 0.05 (**Supplementary Data**)  Click here for additional data file
Genes (760): ABCA1, ABCA6, ABCB9, ABLIM3, ACACB, ACKR2, ACTA1, ACTN2, ACVR1C, ADA2, ADGRA1, ADGRD1, ADGRG1, ADGRG5, ADGRG6, ADRA1D, AGT, AIF1L, AIRE, ANGPTL2, ANGPTL7, ANKHD1-EIF4EBP3, ANKRD10, ANLN, ANO2, APCDD1L, APOBEC2, APOBEC3B, APOBEC3G, APOC1, APOE, APOL5, APOLD1, AQP5, AQP7, ARAP2, ARC, ARHGAP11A, ARHGAP27, ARHGEF33, ARHGEF37, ARPP21, ARSI, ARSJ, ARX, ASB16, ASF1B, ASIC4, ASPM, ASPNAT, ATAD2, ATAD5, ATP1A2, ATP1B4, ATP2A1, ATP8B1, AURKA, AURKB, AXL, B3GALT5, B4GALNT3, BARD1, BCAT1, BCL2L11, BEST3, BEX2, BFSP1, BHLHE40, BHLHE41, BIRC5, BLM, BMF, BMPER, BOC, BRCA2, BRIP1, BRME1, BSCL2, BST1, BUB1, BUB1B, C14orf132, C1orf105, C1orf226, C6orf132, CACNG6, CACNG8, CAPN11, CARD10, CARNS1, CASZ1, CAVIN2, CBFA2T3, CBX2, CCBE1, CCDC141, CCDC15, CCDC163, CCDC3, CCDC88C, CCL26, CCN1, CCNA2, CCNB1, CCNB2, CCNE2, CD248, CD274, CD79A, CDC20, CDC25A, CDC25C, CDC45, CDC6, CDC7, CDCA2, CDCA3, CDCA5, CDCA7, CDCA8, CDH24, CDK1, CDK2, CDKN3, CDT1, CEBPA, CEBPB, CENPE, CENPF, CENPK, CENPM, CENPN, CENPO, CEP55, CERS1, CFAP251, CGAS, CHAF1A, CHEK1, CHODL, CHRM4, CHRNA3, CHRND, CHRNG, CHST11, CIART, CIDEC, CIP2A, CKAP2L, CKB, CKM, CLCN4, CLDN11, CLDN5, CLMN, CLSPN, CLTCL1, CNR1, COBL, COL14A1, COL28A1, COL8A1, COLEC12, COQ8A, CORO1A, CORO2B, CORO6, CPA4, CPLANE2, CPZ, CRABP2, CREB5, CREG2, CRIM1, CRISPLD2, CSRP1, CSRP3, CTHRC1, CTSC, CTSS, CTXN1, CX3CR1, CXCL12, CYP19A1, CYP1B1, CYP2J2, CYTH4, DACT1, DAPK2, DBP, DCTPP1, DDIAS, DDIT4L, DENND3, DEPDC1, DEPDC1B, DEPP1, DEPTOR, DGKI, DIAPH3, DLG2, DLGAP1, DLGAP5, DMKN, DPF1, DRP2, DSCC1, DTL, DTNA, DUOX1, DUSP2, DUSP5, E2F1, E2F7, EDN1, EEF1A2, EFNB2, EGR2, EMP1, ENOX1, ENPP5, EPB41, EPHA2, EPHA4, EPHB1, EPS8L1, EPSTI1, ERBB3, ERCC2, ERCC6L, ERFE, ESCO2, ESPL1, ESYT3, ETV4, EXO1, EYA2, F2RL2, FAM111B, FAM117A, FAM124B, FAM13C, FAM167A, FAM180A, FAM180B, FAM9C, FANCA, FANCB, FANCD2, FANCI, FAP, FBN2, FBXO32, FBXO5, FEN1, FER1L6, FGF5, FHAD1, FIBIN, FIGNL1, FILIP1, FITM1, FKBP1B, FLNB, FMN2, FOSL1, FOXM1, FOXS1, FRMPD4, FSD2, FZD10, FZD8, GADL1, GAS2L3, GEM, GIMAP4, GINS1, GINS2, GINS4, GOLGA7B, GPAT3, GPM6B, GPNMB, GPR17, GPR3, GPRC5A, GPRC5B, GREB1, GREB1L, GRIP2, GRK5, GSG1, GTSE1, GXYLT2, GZMB, HAS3, HASPIN, HBEGF, HDAC5, HELLS, HES1, HEY1, HEYL, HJURP, HJV, HK2, HMOX1, HR, HRC, HRCT1, HRK, HS3ST3A1, HS6ST2, HSD11B2, HSPB8, ID1, ID2, IGFBP1, IGSF11, IGSF22, IL17B, IL1R1, IL7R, INSC, INSYN2A, IQGAP3, IRF7, IRF8, IRX6, ISLR, ISLR2, ISYNA1, ITGA2, ITGB4, ITGB6, JPH1, JUNB, KCNA10, KCNF1, KCNJ11, KCNK2, KCNK3, KCNK6, KCNN3, KCNS2, KCNS3, KCTD16, KIAA1549L, KIF11, KIF14, KIF15, KIF18B, KIF20A, KIF20B, KIF22, KIF23, KIF26B, KIF2C, KIF4A, KIFC1, KLHL24, KLHL40, KLHL41, KNL1, KPRP, KREMEN1, KRT31, KRT34, KRTAP1-5, KSR1, LAMA1, LAMB3, LCNL1, LDB3, LGR5, LHX2, LIF, LIMCH1, LMNB1, LMOD2, LMOD3, LOC102724560, LOC122539214, LRATD1, LRRC14B, LRRC32, LRRC39, LRRC61, LRRN1, LRTM1, LTBP2, MAD2L1, MAF, MAFA, MAFF, MAML3, MAMLD1, MAOA, MAP1LC3C, MAPK15, MAPRE3, MARCHF4, MCM10, MCM2, MCM3, MCM4, MCM5, MCOLN3, MCTP1, MEF2A, MEGF10, MEIS3, MELK, MEX3A, MFAP4, MIS18A, MKI67, MMP11, MMS22L, MNS1, MOK, MRGPRF, MRLN, MRPL12, MRPL46, MSC, MSTN, MTFR2, MTUS1, MXI1, MYBL1, MYBL2, MYBPC1, MYBPC2, MYCL, MYH7B, MYH8, MYL11, MYL2, MYMX, MYOCD, MYOG, MYOM1, MYOM2, MYOM3, MYOT, MYT1L, NCALD, NCAPG, NCAPG2, NCAPH, NCEH1, NDC80, NDP, NDRG2, NEB, NEIL3, NEK2, NIBAN1, NID2, NIPAL4, NKAPL, NKD1, NME9, NMRK2, NNAT, NOS1AP, NOX4, NPIPA7, NPNT, NPR3, NR1D1, NRAP, NRG1, NRGN, NT5M, NTN4, NUAK2, NUDT10, NUF2, NUSAP1, OAS3, OLFML2B, OPRD1, OR7A5, OR7C1, ORC1, ORC6, OSBP2, OSBPL10, OSR1, OVGP1, OXCT2, OXER1, P3H2, P4HA3, PACSIN1, PADI2, PAMR1, PAPLN, PARPBP, PBK, PCLAF, PCSK6, PDCD1LG2, PDE2A, PDZK1, PDZRN3, PEAR1, PELI2, PGBD5, PGF, PHACTR3, PHKG1, PHOSPHO1, PHYHD1, PIK3C2B, PIK3IP1, PIMREG, PIPOX, PITX3, PKMYT1, PKP2, PKP4, PLCB4, PLCG2, PLCL1, PLK1, PLK2, PLK4, PLXDC1, PLXDC2, POLE2, POLQ, POSTN, POU3F2, PPARGC1A, PPARGC1B, PPM1H, PPP1R14A, PPP1R27, PPP1R3B, PPP2R2B, PRC1, PRELP, PRIM1, PRKAG3, PRR11, PRRX1, PSMC3IP, PSRC1, PSTPIP2, PTK6, PTPRJ, PTPRQ, PTTG1, PTX3, PYGM, PYHIN1, RAB36, RAB3B, RABGAP1L, RACGAP1, RAD18, RAD51, RAD51AP1, RAD54L, RARRES2, RASD2, RASSF4, RBFOX1, RBL1, RBPMS2, RCOR2, RECQL4, RELT, REPS2, RFC4, RGS2, RINL, RIPOR3, RMI2, RNASEH2A, RNF125, RNF128, RNF144B, RNF224, RNF39, RPS10, RPTN, RRAGD, RRM2, RSPO4, RUMY3, SACK1D, SAMD11, SAMD12, SAPCD2, SBK1, SBK3, SCARA3, SCG2, SCN1B, SCN5A, SCN7A, SCT, SDC1, SEMA3A, SEPTIN4, SERPINB2, SERPINF1, SERPINF2, SFRP5, SGCD, SGO2, SGPP2, SHCBP1, SIPA1L2, SIRT2, SKA1, SKA3, SLAMF1, SLAMF7, SLC12A7, SLC12A8, SLC16A10, SLC16A12, SLC29A1, SLC2A12, SLC35D3, SLC39A8, SLC46A3, SLC49A3, SLC4A8, SLC6A13, SLC6A17, SLC7A2, SLC7A4, SLC7A8, SLC8A3, SLN, SMAD7, SMC4, SMIM5, SMOC1, SMPX, SMYD1, SNAI1, SNTB1, SOHLH2, SOX4, SOX8, SPAG5, SPARCL1, SPATA25, SPATA46, SPC24, SPC25, SPHK1, SPI1, SPIB, SPINT2, SPRY2, SRL, SSTR1, STAC3, STAMBPL1, STAP1, STBD1, STEAP4, STIL, STK32B, STRA6, STX11, STYK1, SYNPO, SYT8, SYTL3, TACC3, TAL2, TBC1D2B, TCAP, TCEA3, TCF19, TEDC2, TENT5B, TFCP2L1, TGM2, TH, THEMIS2, THSD4, TICRR, TK1, TM4SF1, TM4SF4, TMC8, TMCC3, TMEM252, TMEM38A, TMEM86A, TMEM91, TMOD1, TMT1A, TNFRSF11B, TNFRSF13C, TNFRSF1B, TNFRSF21, TNNC2, TNNI1, TNNT3, TOGARAM2, TOM1, TOP2A, TOR4A, TP63, TPX2, TRDN, TRIM46, TRIM54, TRIM63, TRIP13, TROAP, TRPC3, TRPC4, TRPM3, TSPAN13, TSPAN33, TTK, TUBA4A, TXLNB, UAP1L1, UBE2C, UGCG, UGT2B4, UNC45B, UQCC3, VGLL2, VWA5A, WDR62, WDR76, WFDC1, WIPF3, WNT10A, WNT16, XRCC2, XYLT1, YJEFN3, YPEL3, ZBTB7C, ZNF185, ZNF366, ZNF367, ZNF385B, ZNF670, ZNF681, ZNF697, ZNF726, ZNF93, ZNG1F, ZWINT

Column: Data_Sheet_2.XLSX-899_DEGs-Gene
Caption: 899 transcripts were differentially expressed (>1.5-fold) with the significance of FDR p < 0.05 (**Supplementary Data**)  Click here for additional data file
Genes (755): ABCA1, ABCA6, ABCB9, ABLIM3, ACACB, ACKR2, ACTA1, ACTN2, ACVR1C, ADA2, ADGRA1, ADGRD1, ADGRG1, ADGRG5, ADGRG6, ADRA1D, AGT, AIF1L, AIRE, ANGPTL2, ANGPTL7, ANKHD1-EIF4EBP3, ANKRD10, ANLN, ANO2, APCDD1L, APOBEC2, APOBEC3B, APOBEC3G, APOC1, APOE, APOL5, APOLD1, AQP5, AQP7, ARAP2, ARC, ARHGAP11A, ARHGAP27, ARHGEF33, ARHGEF37, ARPP21, ARSI, ARSJ, ARX, ASB16, ASF1B, ASIC4, ASPM, ASPNAT, ATAD2, ATAD5, ATP1A2, ATP1B4, ATP2A1, ATP8B1, AURKA, AURKB, AXL, B3GALT5, B4GALNT3, BARD1, BCAT1, BCL2L11, BEST3, BEX2, BFSP1, BHLHE40, BHLHE41, BIRC5, BLM, BMF, BMPER, BOC, BRCA2, BRIP1, BRME1, BSCL2, BST1, BUB1, BUB1B, C1orf105, C1orf226, C6orf132, CACNG6, CACNG8, CAPN11, CARD10, CARNS1, CASZ1, CAVIN2, CBFA2T3, CBX2, CCBE1, CCDC141, CCDC15, CCDC163, CCDC3, CCDC39, CCDC88C, CCL26, CCN1, CCNA2, CCNB1, CCNB2, CCNE2, CD248, CD274, CD79A, CDC20, CDC25A, CDC25C, CDC45, CDC6, CDC7, CDCA2, CDCA3, CDCA5, CDCA7, CDCA8, CDH24, CDK1, CDK2, CDKN3, CDT1, CEBPA, CEBPB, CENPE, CENPF, CENPK, CENPM, CENPN, CENPO, CEP55, CERS1, CFAP251, CGAS, CHAF1A, CHEK1, CHODL, CHRM4, CHRNA3, CHRND, CHRNG, CHST11, CIART, CIDEC, CIP2A, CKAP2L, CKB, CKM, CLCN4, CLDN11, CLDN5, CLMN, CLSPN, CLTCL1, CNR1, COBL, COL14A1, COL28A1, COL8A1, COLEC12, COQ8A, CORO1A, CORO2B, CORO6, CPA4, CPLANE2, CPZ, CRABP2, CREB5, CREG2, CRIM1, CRISPLD2, CSRP1, CSRP3, CTHRC1, CTSC, CTSS, CTXN1, CX3CR1, CXCL12, CYP19A1, CYP1B1, CYP2J2, CYTH4, DACT1, DAPK2, DBP, DCTPP1, DDIAS, DDIT4L, DENND3, DEPDC1, DEPDC1B, DEPP1, DEPTOR, DGKI, DIAPH3, DLG2, DLGAP1, DLGAP5, DMKN, DPF1, DRP2, DSCC1, DTL, DTNA, DUOX1, DUSP2, DUSP5, E2F1, E2F7, EDN1, EEF1A2, EFNB2, EGR2, EMP1, ENOX1, ENPP5, EPB41, EPHA2, EPHA4, EPHB1, EPS8L1, EPSTI1, ERBB3, ERCC2, ERCC6L, ERFE, ESCO2, ESPL1, ESYT3, ETV4, EXO1, EYA2, F2RL2, FAM111B, FAM117A, FAM124B, FAM13C, FAM167A, FAM180A, FAM180B, FAM47E-STBD1, FAM9C, FANCA, FANCB, FANCD2, FANCI, FAP, FBN2, FBXO32, FBXO5, FEN1, FER1L6, FGF5, FHAD1, FIBIN, FIGNL1, FILIP1, FITM1, FKBP1B, FLNB, FMN2, FOSL1, FOXM1, FOXS1, FRMPD4, FSD2, FZD10, FZD8, GADL1, GAS2L3, GEM, GIMAP4, GINS1, GINS2, GINS4, GOLGA7B, GPM6B, GPNMB, GPR17, GPR3, GPRC5A, GPRC5B, GREB1, GREB1L, GRIP2, GRK5, GSG1, GTSE1, GXYLT2, GZMB, HAS3, HASPIN, HBEGF, HDAC5, HELLS, HES1, HEY1, HEYL, HJURP, HJV, HK2, HMOX1, HR, HRC, HRCT1, HRK, HS3ST3A1, HS6ST2, HSD11B2, HSPB8, ID1, ID2, IGFBP1, IGSF11, IGSF22, IL17B, IL1R1, IL7R, INSC, INSYN2A, IQGAP3, IRF7, IRF8, IRX6, ISLR, ISLR2, ISYNA1, ITGA2, ITGB4, ITGB6, JPH1, JUNB, KCNA10, KCNF1, KCNJ11, KCNK2, KCNK3, KCNK6, KCNN3, KCNS2, KCNS3, KCTD16, KIAA1549L, KIF11, KIF14, KIF15, KIF18B, KIF20A, KIF20B, KIF22, KIF23, KIF26B, KIF2C, KIF4A, KIFC1, KLHL24, KLHL40, KLHL41, KNL1, KPRP, KREMEN1, KRT31, KRT34, KRTAP1-5, KSR1, LAMA1, LAMB3, LCNL1, LDB3, LGR5, LHX2, LIF, LIMCH1, LMNB1, LMOD2, LMOD3, LRATD1, LRRC14B, LRRC32, LRRC39, LRRC61, LRRN1, LRTM1, LTBP2, MAD2L1, MAF, MAFA, MAFF, MAML3, MAMLD1, MAOA, MAP1LC3C, MAPK15, MAPRE3, MCM10, MCM2, MCM3, MCM4, MCM5, MCOLN3, MCTP1, MEF2A, MEGF10, MEIS3, MELK, MEX3A, MFAP4, MIS18A, MKI67, MMP11, MMS22L, MNS1, MOK, MRGPRF, MRLN, MRPL12, MRPL46, MSC, MSTN, MTFR2, MTUS1, MXI1, MYBL1, MYBL2, MYBPC1, MYBPC2, MYCL, MYH7B, MYH8, MYL11, MYL2, MYOCD, MYOG, MYOM1, MYOM2, MYOM3, MYOT, MYT1L, NCALD, NCAPG, NCAPG2, NCAPH, NCEH1, NDC80, NDP, NDRG2, NEB, NEIL3, NEK2, NIBAN1, NID2, NIPAL4, NKAPL, NKD1, NME9, NMRK2, NNAT, NOS1AP, NOX4, NPIPA7, NPNT, NPR3, NR1D1, NRAP, NRG1, NRGN, NT5M, NTN4, NUAK2, NUDT10, NUF2, NUSAP1, OAS3, OLFML2B, OPRD1, OR7A5, OR7C1, ORC1, ORC6, OSBP2, OSBPL10, OSR1, OVGP1, OXCT2, OXER1, P3H2, P4HA3, PACSIN1, PADI2, PAMR1, PAPLN, PARPBP, PBK, PCLAF, PCSK6, PDCD1LG2, PDE2A, PDZK1, PDZRN3, PEAR1, PELI2, PGBD5, PGF, PHACTR3, PHKG1, PHOSPHO1, PHYHD1, PIK3C2B, PIK3IP1, PIMREG, PIPOX, PITX3, PKMYT1, PKP2, PKP4, PLCB4, PLCG2, PLCL1, PLK1, PLK2, PLK4, PLXDC1, PLXDC2, POLE2, POLQ, POSTN, POU3F2, PPARGC1A, PPARGC1B, PPM1H, PPP1R14A, PPP1R27, PPP1R3B, PPP2R2B, PRC1, PRELP, PRIM1, PRKAG3, PRR11, PRRX1, PSMC3IP, PSRC1, PSTPIP2, PTK6, PTPRJ, PTPRQ, PTTG1, PTX3, PYGM, PYHIN1, RAB36, RAB3B, RABGAP1L, RACGAP1, RAD18, RAD51, RAD51AP1, RAD54L, RARRES2, RASD2, RASSF4, RBFOX1, RBL1, RBPMS2, RCOR2, RECQL4, RELT, REPS2, RFC4, RFLNA, RGS2, RINL, RIPOR3, RMI2, RNASEH2A, RNF125, RNF128, RNF144B, RNF224, RNF39, RPS10, RPTN, RRAGD, RRM2, RSPO4, RUMY3, SACK1D, SAMD11, SAMD12, SAPCD2, SBK1, SBK3, SCARA3, SCG2, SCN1B, SCN5A, SCN7A, SCT, SDC1, SEMA3A, SERPINB2, SERPINF1, SERPINF2, SFRP5, SGCD, SGO2, SGPP2, SHCBP1, SIPA1L2, SIRT2, SKA1, SKA3, SLAMF1, SLAMF7, SLC12A7, SLC12A8, SLC16A10, SLC16A12, SLC29A1, SLC2A12, SLC35D3, SLC39A8, SLC46A3, SLC49A3, SLC4A8, SLC6A13, SLC6A17, SLC7A2, SLC7A4, SLC7A8, SLC8A3, SLN, SMAD7, SMC4, SMIM5, SMOC1, SMPX, SMYD1, SNAI1, SNTB1, SOHLH2, SOX4, SOX8, SPAG5, SPARCL1, SPATA25, SPATA46, SPC24, SPC25, SPHK1, SPI1, SPIB, SPINT2, SPRY2, SRL, SSTR1, STAC3, STAMBPL1, STAP1, STEAP4, STIL, STK32B, STRA6, STX11, STYK1, SYNPO, SYT8, SYTL3, TACC3, TAL2, TBC1D2B, TCAP, TCEA3, TCF19, TEDC2, TENT5B, TFCP2L1, TGM2, TH, THEMIS2, THSD4, TICRR, TK1, TM4SF1, TM4SF4, TMC8, TMCC3, TMEM252, TMEM38A, TMEM86A, TMEM91, TMOD1, TMT1A, TNFRSF11B, TNFRSF13C, TNFRSF1B, TNFRSF21, TNNC2, TNNI1, TNNT3, TOGARAM2, TOM1, TOP2A, TOR4A, TP63, TPX2, TRDN, TRIM46, TRIM54, TRIM63, TRIP13, TROAP, TRPC3, TRPC4, TRPM3, TSPAN13, TSPAN33, TTK, TUBA4A, TXLNB, UAP1L1, UBE2C, UGCG, UGT2B4, UNC45B, UQCC3, VGLL2, VWA5A, WDR62, WDR76, WFDC1, WIPF3, WNT10A, WNT16, XRCC2, XYLT1, YJEFN3, YPEL3, ZBTB7C, ZNF185, ZNF366, ZNF367, ZNF385B, ZNF670, ZNF681, ZNF697, ZNF726, ZNF93, ZNG1F, ZWINT
